Source: Rummagene, which extracts columns of genes from supplementary tables. Genes are given as human symbols even where the study used another organism, and not in the table's order.

Genes (47): AGPAT5, SLC7A5, PFKFB3, POFUT4, SLC38A2, NADK, GCLC, ALDOC, GSS, PDK3, ENO2, B4GALT1, B4GALT4, GPT2, PPP1R3C, SLC7A6, AGL, PGAM4, PPP1CA, CBS, PFKL, PYGL, GBE1, SLC2A3, SLC38A1, UGCG, GYS1, PGK1, CTH, SLC2A14, SLC2A1, SLC3A2, ST3GAL6, PYGB, PGAM1, AGPAT4, PFKFB4, SLC1A1, PTGS2, PFKP, PKM, GYG1, GAPDH, FASN, UGP2, ALDOA, HK2
Column: pone.0116740.s007.xls-Sheet1-Unnamed_1
Caption: pathway through increased substrate availability (Fig. 1H) rather than by expression of aldose reductase (**S3 Table**)  Hypoxia-modulated mRNAs encoding for proteins involved in U87 MG cell metabolism, as determined by Illumina gene expression analysis.(XLS)  Click here for additional data file

Paper: PMC4310608
